Paper: PMC10651496
Gene lists read by software from the paper's tables and supplementary files (Rummagene). Names were converted to human gene symbols, whatever the organism studied; row order is not kept.

Column: main.nxml--Gene
Caption: levels of these genes were determined using starBase and GEPIA databases. As shown in **Table 1**  The expression levels of cuproptosis-related genes in prostate adenocarcinoma determined by starBase and GEPIA databasesNFE2L2NLRP3ATP7BATP7ASLC31A1FDX1LIASLIPT1LIPT2DLDDLATPDHA1PDHBMTF1GLSCDKN2ADBTGCSHDLST
Genes (19): ATP7A ATP7B CDKN2A DBT DLAT DLD DLST FDX1 GCSH GLS LIAS LIPT1 LIPT2 MTF1 NFE2L2 NLRP3 PDHA1 PDHB SLC31A1
